Gene lists read by software from the paper's tables and supplementary files (Rummagene). Names were converted to human gene symbols, whatever the organism studied; row order is not kept.

Genes (5): ATP5PF, CD1A, CD1D, F5, F7
Column: sciadv.adr0162_sm.pdf-174-Unnamed_0

Paper: PMC11759038
